Gene lists read by software from the paper's tables and supplementary files (Rummagene). Names were converted to human gene symbols, whatever the organism studied; row order is not kept.

Genes (156): ARHGDIB, TRIM38, TMEM156, MAN2B1, HLA-DRA, TGFB1, RUBCNL, CD74, CSF1R, CD86, ARHGAP15, SLC2A5, SPI1, PLCG2, UNC93B1, MS4A6A, SYK, TLR3, CXCL16, KCTD12, C3AR1, P2RY13, CD37, PLEK, CYFIP1, LCP1, ARPC1B, RHBDF2, GPR34, SPTLC3, SLCO2B1, CIITA, PLD4, HPGDS, ITGAM, EVI2B, BLNK, HLA-DMB, DHRS9, MIS18BP1, HLA-DMA, PARVG, DOCK8, CLEC7A, FCGR3B, TLR1, GIMAP4, FCER1G, IRF8, SLA, METTL9, SIGLEC10, RNASET2, TLR10, ITGB2, CD4, TAGAP, SELPLG, SIPA1, PIK3AP1, HAVCR2, WDFY4, AKAP13, SIGLEC8, APBB1IP, SP100, ARHGAP24, LAIR1, LPAR5, SFMBT2, SERPINA1, PIK3CG, SAMSN1, CYTH4, CEBPA, TBXAS1, HCLS1, ITGAX, LAPTM5, C1QA, CTSS, INPP5D, BTK, TFEC, C3, TLR7, FCGR2A, PTPRC, ATP8B4, UCP2, LPAR6, CTSC, B4GALT1, VAMP8, CD53, PCED1B, CYBB, ADORA3, UBA7, OLR1, EWSR1, VSIR, IRAK3, C1QB, CD84, ADCY7, RNASE6, NFATC2, CSF3R, RGS10, FGL2, PALD1, ADAP2, C1QC, TREM2, HACD4, TYROBP, ALOX5, CLEC9A, C12orf75, TGFBR1, CD68, LY86, ABCC4, MYO1F, OTULINL, ALOX5AP, CARD8, SCIN, ADAM28, FMNL3, LILRB4, TMC8, DOCK2, IL13RA1, C1orf162, CPED1, RASAL3, VAV1, HLA-DPA1, LHFPL2, MNDA, PTPN6, AOAH, RUNX1, CC2D2B, TRIM22, PTGS1, PLCB2, GNB4, NCKAP1L, LST1, LYN, AIF1, MYOF, FYB1
Column: mmc6.xlsx-SupplementaryTable_7-SUPPLEMENTARY_TABLE_6
Caption: Supplementary Table 6

Genes (62): CCL23, CXCL3, CCL18, PDGFB, CXCL13, HLA-DRB1, HLA-DMB, CCL20, IL23A, CCL8, FCGR2A, CD163, CCL1, CCL13, HLA-DQB1, CXCL10, TGFB1, CCL16, ARG1, CCL17, CCL14, FCGR3B, CCL19, HLA-DQA2, CCL15, CCL22, NOS2, PDGFA, CD74, IL15, CCL24, HLA-DRB4, HLA-DOB, HLA-DPA1, HLA-DMA, CXCL11, HLA-DPB1, HLA-DQB2, HLA-DRA, CXCL2, IL10, MRC1, PDGFC, HLA-DRB5, HLA-DRB3, IL12A, IL1B, RETNLB, MSR1, CD86, CXCL9, IL1A, FN1, FCGR2B, IGF1, IL12B, SPHK1, FCGR3A, IL6, IL1RN, TNF, CCL26
Column: mmc4.xlsx-SupplementaryTable_3_markersMic-SUPPLEMENTARY_TABLE_3
Caption: Supplementary Table 4

Paper: PMC3988951
